Paper: PMC9770089
Gene lists read by software from the paper's tables and supplementary files (Rummagene). Names were converted to human gene symbols, whatever the organism studied; row order is not kept.

Column: fgene-13-1051269.pdf-1-RARRES1
Genes (10): MFGE8 AKAP19 C10orf90 KLK5 TRPV4 CHST3 WNT6 SCRG1 KLK6 KCNK5

Column: fgene-13-1051269.pdf-1-LOC284578
Genes (11): SRSF12 RNF175 OCA2 STAC FOXC1 FOSL1 CHODL CMTM7 GABRP KRT16 RGS2

Column: fgene-13-1051269.pdf-1-MIA
Genes (10): HAPLN3 HRCT1 FAM171A1 TAFA3 MMP7 PPP1R14C FERMT1 CA6 PTX3 FOLR1

Column: fgene-13-1051269.pdf-1-KLK8
Genes (10): TMEM158 KLK10 ROPN1 GSTP1 SFRP1 KCNN4 OSR1 PRG2 GDF5 S100B

Column: fgene-13-1051269.pdf-1-GPM6B
Genes (11): TMPRSS5 LEMD1 RASGEF1C SOX10 C6orf15 LOXL4 IL34 CHI3L1 CX3CL1 ROPN1B IRX1

Column: fgene-13-1051269.pdf-1-TCF7L1
Genes (11): SMO EPHB1 MELTF VGLL1 TTYH1 RGMA ST8SIA1 CRYAB SOX8 BCL11A MOB3B
